Paper: PMC11550159
Source: Rummagene, which extracts columns of genes from supplementary tables. Genes are given as human symbols even where the study used another organism, and not in the table's order.

Column: mmc6.xlsx-Table_S2-Unnamed_10
Genes (75): AGPAT3 ARHGEF3 BANK1 BMAL1 BMP6 BPTF C6 CAMTA1 CARD11 CDC42BPA CDC42BPG CDH22 CELF4 CELSR1 CFTR CHMP2B CMSS1 COL21A1 COL23A1 COX7A2 DENND1A DLG2 DPP10 DRAM1 DST EEF1A2 ETNK1 FBXL7 FOXP4 FRY GP9 HELZ2 IBTK IFT54 IMMP2L IQGAP2 JADE1 KCNIP4 KLHL32 LHFPL3 LPAR1 LRCH1 LRCOL1 LSAMP MACROD2 METTL15 MTR MVB12B OSR1 PAIP2B PHACTR3 PKHD1 PLCXD3 PRKCH RHBDD1 RHPN2 RUBCNL SCLT1 SLC22A10 SLC39A8 SNX29 SOX13 ST6GALNAC5 SYNDIG1 SYNE3 TAOK1 TARS1 TFDP2 THADA TNR TUNAR USH2A VSNL1 ZNF383 ZNF638

Column: mmc6.xlsx-Table_S3-Unnamed_9
Genes (107): AKAP6 AMBRA1 ANKS1B ATP2A2 BCL11B CACNA1C CACNA1I CACNB2 CAMTA1 CD47 CFAP99 CHRNA3 CNTN4 COL27A1 CSMD1 CSMD3 CTNND1 DCC DGKI DMP1 DRD2 EFL1 ENOX1 ERC2 FADS2 FGFR1 FLT3 FOXP1 FURIN FZD9 GID4 GMIP GRIN2A HCN1 IGSF9B IMMP2L ITIH3 KCNB1 KCNH3 KDM3B LRFN5 LSAMP MAD1L1 MAU2 MOCS2 MPHOSPH9 MYO18A NECTIN1 NGEF NPAS3 NRGN NSD3 NT5C2 NUBPL OLFM4 PCLO PDE4B PHEX PHF3 PITPNM2 PLCL1 PMFBP1 POLR3B POU1F1 PPP1R13B PPP2R2B PTPRF PTPRU PXDNL RBFOX1 RBKS RERE RGS6 RIMS1 RPS6KL1 RPTOR RSRC1 RTN1 SGPP2 SHISA9 SLC30A9 SNAP91 SNORC SORCS3 SOX5 SPAG16 SPPL3 SRPK2 STAG1 TBC1D5 TCAIM TCF20 TCF4 TENM2 TENM4 THOC7 TLCD4 TMEM219 TRPC4 TSHR WDR7 XYLT1 YJEFN3 ZCCHC7 ZFPM2 ZNF536 ZSCAN31
